Paper: PMC13504543
Source: Rummagene, which extracts columns of genes from supplementary tables. Genes are given as human symbols even where the study used another organism, and not in the table's order.

Column: SC-OLF-D6SC04105A-s001.pdf-10-Unnamed_0; SC-017-D6SC04105A-s001.pdf-10-Unnamed_0
Genes (8): EGFR, FGFR4, FLT3, JAK1, JAK2, JAK3, KDR, RET
